Source: Rummagene, which extracts columns of genes from supplementary tables. Genes are given as human symbols even where the study used another organism, and not in the table's order.

Genes (18): CASP3 CCNB2 COL1A1 COL3A1 EGR1 FABP4 FBLN1 GAP43 GAPDH GDNF LAMB2 MBP MPZ NGF PMP22 PTN SOX2 VEGFA
Column: gox-8-e2579.nxml--Gene_ID
Caption: III (Invitrogen). Resulting cDNA libraries were analyzed by quantitative real-time reverse-transcriptase polymerase chain reaction (C**1**)  mRNA Primer SequencesGAPDHNGFGDNFPTNGAP43VEGFAPECAM1/CD31MPZPMP22MBPCOL1A1COL3A1LAMB2FBLN1CASP3EGR1SOX2CCNB2FABP4

Paper: PMC7015582
